Paper: PMC5641087
Source: Rummagene, which extracts columns of genes from supplementary tables. Genes are given as human symbols even where the study used another organism, and not in the table's order.

Column: oncotarget-08-71759-s011.xlsx-Sheet1-Unnamed_1; oncotarget-08-71759-s010.xlsx-Sheet1-Unnamed_1
Caption: Based on expression fold changes between LADC and LSCC, we selected the top **10**
Genes (93): VSNL1 SPRR3 GPR87 KRT16 TMC5 UPK1B TFPI2 COL4A6 FBN2 C16orf89 GBP6 KRT7 TP63 FGFBP1 SERPINB5 SLC34A2 AKR1B10 SERPINB4 PKP1 FOLR1 FST SFTA2 UGT1A1 NAPSA JUP SPRR2B KRT6B AKR1C2 SERPINB3 WDR72 LMO3 TENM2 NKX2-1 FAT2 S100A2 GPR39 GPX2 CYP4F3 KRT13 TOX3 CALML3 PTHLH MMP10 SOSTDC1 CAPN8 KRT14 ADAM23 SFTPA2 PIGR ABCA13 CEACAM6 DST NTS DSG3 LGSN SLC44A4 SACK1C MUC1 BNC1 ADH7 DSC3 LGALS7 AKR1C1 KRT6A SPRR1B SFTPB CSTA PI3 CLCA2 KRT15 SERPINB2 SPINK1 KLHL13 DAPL1 DMRT2 SERPINB13 SESN3 C4BPA GJB6 FOXE1 SOX2 ANXA8 S100A7 FMO5 KRT5 SPRR1A DLX6 CLDN3 TRIM29 BMP7 PTPRZ1 NTRK2 SACK1B

Column: oncotarget-08-71759-s006.xlsx-Sheet1-Unnamed_1; oncotarget-08-71759-s002.xlsx-Sheet1-Unnamed_1
Caption: duplicate genes and expression values lacking specific gene symbols left 176 DEGs from GSE28571 (**Supplementary Table 5**)
Genes (166): ATP11B AZGP1 STEAP4 SOX2 ZIC2 TSPAN8 ABTB3 ADAM23 GJB6 TMC5 HMGA2 SERPINB3 DPP4 SLC6A8 MUC1 TESC LIMCH1 CAPNS2 COL4A5 SPRR2B NKX2-1 PI3 RORC ABCC6 GPRC5A BNC1 FGG TOX3 DLX6 SACK1C CLDN1 SPRR1B SESN3 SERPINB4 VSNL1 ACKR3 DSC3 SORBS2 C9orf152 MSLN PROM1 SPINK1 GDA ITGA6 SCGB3A1 C4BPA AGR2 GNA14 ATP11A PNMA2 CLIC6 ULBP2 DSG3 AQP4 PON3 SPRR3 SLC4A4 DNAJC12 CALML3 SFTA2 DST JUP AKR1C3 PERP GPR39 WDR72 TFPI2 GRHL3 CYP4F3 FOXE1 AKR1C2 COL4A6 CEACAM6 SLC16A1 PTHLH CYP2B6 PARM1 KRT13 KLHL13 SNAI2 ACSL5 BCL11A GJB5 SFTPA1 PIGR NAPSA SACK1B CYP4F11 CAPN8 FOLR1 KRT16 SERPINB5 SOSTDC1 TPD52L1 MMP10 GBP6 SERPINB2 JAG1 KRT15 AGR3 NTRK2 KRT6A KRT14 SOST UPK1B PPP2R2C COL4A3 S100A7 SPRR1A FMO5 E2F7 ALDH3A1 GPX2 KRT7 FGFBP2 SLC2A1 CLCA2 KRT6B FGFBP1 TMEM125 MRAP2 MLPH PLD1 GJB2 DLX5 PCP4 KRT5 CPM UGT1A8 ANXA8 BMAL2 PCDH19 SELENBP1 S100A2 ADH7 DAPL1 SERPINB13 TRIM29 ABCA13 TP63 FBN2 SFTPB AKR1B10 ADGRF5 PTPRZ1 AKR1C1 DMRT2 LGSN SLC34A2 NTS LYPD3 TENM2 GPR87 C16orf89 SFTPA2 PKP1 SLC44A4 BMP7 PPP1R9A FST CLDN3 UGT1A1 CALB1 CSTA FOXD1 LMO3

Column: oncotarget-08-71759-s008.xlsx-Sheet1-Unnamed_1; oncotarget-08-71759-s004.xlsx-Sheet1-Unnamed_1
Caption: from GSE28571 (Supplementary Table 5), 153 from GSE37745 (Supplementary Table 6), 81 from GSE43580 (**Supplementary Table 7**)
Genes (75): CALML3 DST ADH7 DSC3 ABCA13 WDR72 SERPINB4 CAPN8 SPRR1B GPX2 KRT16 S100A7 UPK1B GJB6 NAPSA DAPL1 S100A2 SPRR3 MMP10 KRT7 KRT13 FST KRT6A TP63 SFTA2 SERPINB13 KRT14 CALB1 JUP ADAM23 CSTA SERPINB3 SACK1C SACK1B COL4A6 KRTDAP CERS3 SESN3 NTRK2 KLHL13 TRIM29 FGFBP1 GPR87 PI3 VSNL1 SPINK1 SOX2 TMC5 PTHLH KRT5 SPRR2B KRT6B AKR1B10 AKR1C1 LGALS7 NKX2-1 PKP1 DSG3 CLCA2 TENM2 LGSN ANXA8 UGT1A1 GBP6 FAT2 KRT15 TOX3 SERPINB5 BNC1 NTS PTPRZ1 SERPINB2 FOXE1 BMP7 SPRR1A

Column: oncotarget-08-71759-s007.xlsx-Sheet1-Unnamed_1; oncotarget-08-71759-s003.xlsx-Sheet1-Unnamed_1
Caption: specific gene symbols left 176 DEGs from GSE28571 (Supplementary Table 5), 153 from GSE37745 (**Supplementary Table 6**)
Genes (143): MUC1 DPP4 KRT16 GJB5 TRIM29 SLC4A4 TSLP FGG NTS NEFL AGR3 ADAM23 KRT15 C9orf152 CALB1 KRT14 PIGR SOX2 C16orf89 PON3 PPP1R9A FST PTPRZ1 GJB6 DNAJC12 GBP6 PTHLH KRT7 TOX3 UGT1A1 SFTA2 SPRR1A SPRR2B TMEM125 SESN3 AGR2 COL4A6 WDR72 SPRR3 STEAP4 CALML3 UGT1A8 ACSL5 S100A2 SACK1B TFPI2 LGSN DMRT2 CERS3 PNMA2 COL4A3 NKX2-1 GPR87 AQP4 SNAI2 COL7A1 GPR39 MMP10 TMC5 CPM SERPINB2 S100A7 SOSTDC1 KRT5 SORBS2 GDA BNC1 SFTPB CYP2B6 CEACAM6 SLC44A4 GPX2 LMO3 BMP7 CEACAM5 DSC3 LGALS7 KRT6B TP63 ULBP2 SERPINB5 CLDN3 DLX6 CAPN8 DSG3 VSNL1 TESC SPINK1 SACK1C MLPH ALDH3A1 FBN2 JAG1 ADH7 CYP4F3 SFTPA1 SCGB3A2 SLC2A1 DST KRT13 KLHL13 ABCA13 SERPINB4 AKR1C2 AKR1B10 UPK1B DAPL1 SLC34A2 SFTPA2 AKR1C1 LIMCH1 KRT6A CSTA PCP4 FAT2 E2F7 FGFBP1 SELENBP1 TENM2 FOXE1 FOLR1 SLC6A8 SERPINB13 NTRK2 NAPSA CLCA2 ABCC6 FGB SPRR1B PI3 RORC FOXA2 FMO5 JUP PPP2R2C TMEM45B PKP1 TSPAN8 HMGA2 ANXA8 COL4A5 C4BPA SERPINB3

Column: oncotarget-08-71759-s009.xlsx-Sheet1-Unnamed_1; oncotarget-08-71759-s005.xlsx-Sheet1-Unnamed_1
Caption: GSE37745 (Supplementary Table 6), 81 from GSE43580 (Supplementary Table 7) and 71 from GSE50081 (**Supplementary Table 8**)
Genes (69): KRT14 TP63 CSTA CYP2B6 UPK1B SFTPB SLC34A2 ANXA8 CAPN8 NAPSA S100A7 NTRK2 CALML3 DAPL1 GJB6 SOX2 NKX2-1 KRT6A NTS PTPRZ1 SFTA2 DSC3 PKP1 FAT2 FOLR1 KRT5 KRT6B SPRR1B KRT13 DSG3 TOX3 PIGR KRT16 SERPINB13 SLC2A1 SPRR1A WDR72 TRIM29 PI3 LMO3 MMP10 JUP KRT7 TENM2 KRT15 SPRR3 CYP4F3 SPINK1 CEACAM6 C16orf89 AKR1B10 STEAP4 SERPINB5 GPX2 MMP12 COL4A6 LGALS7 FOXE1 UGT1A1 TFPI2 CLCA2 DST BMP7 SPRR2B S100A2 PTHLH TMC5 FGFBP1 BNC1

Column: oncotarget-08-71759.nxml--Gene_symbol
Caption: high KRT6A (Hazard ratio, HR=1.66; 95% confidence intervals, 95% CIs: 1.31–2.11; P=1.90E-05) or KRT6B (HR=1.**7**)  Verification of potential prognostic indicators via Kaplan-Meier PlotterDSG3KRT6AKRT6BNKX2-1SFTA3TMC5
Genes (5): NKX2-1 DSG3 TMC5 KRT6A KRT6B
